Paper: PMC5093988
Source: Rummagene, which extracts columns of genes from supplementary tables. Genes are given as human symbols even where the study used another organism, and not in the table's order.

Column: 13148_2016_Article_279.nxml--Gene_symbol
Caption: cortex neurons at each probe was assessed for statistical interaction with rs7208505 CpG methylation (chr17:59110**3**)  Probes from interaction biosignature contributing to the PCA modelNOLC1GLTPDTNBSSTR5-AS1HOTSARHGAP39SEMA5BSNTG2PNCKERASSP140TREML4CRSP8PAGRNSEPT6DDR1PKNOX2ADAMTS13LYPD3RBM45LINC00856JAKMIP3LINC00689MEG3HSPA12BTRAPPC3GNAQSNORD115-44CAMKK1KAZALD1HDAC4SLC17A9RBFOX3SCGB1D4EEFSECBCYRN1MOGHMBSTM4SF5ERICH1-AS1LRRC41ARMCX4ARHGEF10PSMB1RNF39MAP3K10BEND7FBLN2SERPINA12LRP11PTPN6FBLN5SHISA6PARP10GPR146ARID3AMAPK8IP3
Genes (49): ARHGEF10, PKNOX2, ERAS, DTNB, MAP3K10, ARID3A, TM4SF5, ADAMTS13, GNAQ, JAKMIP3, SEMA5B, HDAC4, GLTP, MOG, SERPINA12, SEPTIN6, AGRN, GPR146, SP140, EEFSEC, SLC17A9, FBLN5, CAMKK1, BEND7, FBLN2, HMBS, PARP10, ARHGAP39, NOLC1, LRP11, PSMB1, RBM45, LYPD3, DLGAP2, KAZALD1, HSPA12B, TRAPPC3, MAPK8IP3, SCGB1D4, ARMCX4, DDR1, LRRC41, PTPN6, PNCK, TREML4, RNF39, SHISA6, SNTG2, RBFOX3
